Source: Rummagene, which extracts columns of genes from supplementary tables. Genes are given as human symbols even where the study used another organism, and not in the table's order.

Genes (5): IL6, TG, SI, HSD11B1, DBP
Column: v1.xml-Table_2-Dependent_Variables

Paper: PMC3778191
